Paper: PMC7880599
Source: Rummagene, which extracts columns of genes from supplementary tables. Genes are given as human symbols even where the study used another organism, and not in the table's order.

Column: abe1767.nxml--Strain
Caption: integration locations were found to be spread across the whole genome (Fig. 3B and **Table 1**)  Gene integration locationsA1A2C1A3A4C2C3B1C4B2C5C6C7
Genes (7): C5 C7 C6 C3 PLEKHM1 C2 C4A
